Paper: PMC3979035
Source: Rummagene, which extracts columns of genes from supplementary tables. Genes are given as human symbols even where the study used another organism, and not in the table's order.

Column: bcr3575-S2.xls-2_UP_BT_SK-Unnamed_16
Caption: were upregulated more than two folds in lapatinib-resistant SkBr3 and BT474 cells (Additional file **2**)  Additional file 2: Table S1Microarray analysis of upregulated gene expression profile in lapatinib-resistant SkBr3 and BT474 breast cancer cells  Click here for file
Genes (493): CCDC82 ANKRD33B B4GALNT3 ALPG HSD17B11 ART4 LOXL2 GNAI1 TEX14 TNFSF4 SLC27A6 SCIN DENND3 APBB2 NAV3 ZFP57 IRF8 AKR1B10 CD83 ALPP JAG1 RHOBTB3 PODXL TOR1AIP2 GPR87 BHLHE41 SFN ANKRD2 IL1B UBTD1 NEDD9 ARMCX1 SOWAHA AKR1C3 NUDT10 CFAP44 KIAA0319 KCNJ13 PPP1R1C NPL CDSN FGFRL1 PLXNA2 FOLR1 CASP10 ECM1 XG CDH18 GJB5 ADGRA2 DENND5B SLC22A4 PAX6 CALHM3 CSRP1 RUBCNL TMEM107 KRT14 GAB2 SCPEP1 NT5DC3 DYNLRB2 UGCG HLA-DRA CCR2 MOXD1 ANXA2 PSORS1C1 ARL14 ABCG2 FAM135A PKD2 SPATA9 APOBEC3B CDC14C ALOX5 STS PSMB8 HLA-DRB5 PMP22 MME CAV1 SPRR3 TNS4 CCL28 NAT8 VCX3A SMCO3 NLGN4Y SLC26A2 PKD1L2 NLRP1 KLK8 CLIC3 WNT10A BICC1 PITPNC1 PBX4 PRSS23 PCSK5 CYP1A1 CDC14B FAM81A ABCB1 ITGA6 GRB14 RETREG1 FIGN AKR1C1 HEATR5A PSG3 OTUD1 TGFBR3 MDFIC PECAM1 SGK1 SP140 NUDT11 PCDH7 PTPRU OLFML2A TIMP2 BCL9 KLF15 GNG10 ACTG2 A4GALT LYPD5 RBM24 CHST11 CAV2 FAM89A SH3TC1 GPR137C TCHH SCG2 TOX2 PTX3 RASGRP1 FOXC1 S100A12 LRP4 CNN2 SNX29 LHX2 IGF2BP3 PHLDB2 IFITM1 MOB3B KCNH2 RFPL2 SACK1B MTCL1 ENTPD1 BCO1 HSPB2 IL2RB AGPS BBOX1 TNXB CAPN6 IFIT2 SCARA3 FBXW10 TXK HSPB8 TUB ANKDD1A CLMP PPL SRSF12 DUSP2 BCCIP PPM1K AP3B2 MGAT5B ALDH8A1 CAPN14 IL1RN C2 PLSCR4 C1QTNF1 SDC2 FGF12 INSR PDE4B H2AC19 PLCG2 C11orf86 ATP6V1C2 OPHN1 CAPG PTPN21 FZD5 MUC20 UCN SPTB MICAL2 MATN2 GBP1 CDC42EP3 AKR1B1 PPP2R3A POU6F1 SFRP1 CRYBA2 CBY2 KLF5 VCX HLA-DRB4 RASSF8 CNGA1 PGBD5 MYL7 ANXA8L1 DPY19L1 RHBG BMP6 SLC12A3 SMPDL3A CLDN8 SPOCD1 GPR158 WNT6 KLK3 DENND2A SFXN3 LTB HMOX1 KCNMB4 HBG1 CHST6 SOCS3 ACSL4 TNFRSF11B STRIP2 SLC6A4 RCAN2 C12orf60 DOCK5 IL1RAP TPM3 DOCK10 STARD9 MSRB3 DEPP1 NPAS2 GLDC ITLN2 IRS2 PDE6A FERMT1 SOX3 FYN CLEC7A CHST2 TRAF1 ERFE ST3GAL6 RNF150 DLC1 SLC30A10 FGFBP1 LY6G6C SIGLEC5 GP1BA TMEM108 COL12A1 KIAA1549L FERMT2 THBS1 SDR9C7 MGAT3 NR3C2 PTPRE TAC3 OLFM1 LYN SGPP2 PDE9A TIMP3 NR3C1 FBLL1 LRRC32 SLC2A14 ODAM SYNPO2L C1S MYOM1 OR5T2 MAP3K14 ADCY9 PLEKHA2 FOLR3 FRZB HERC5 NR6A1 DDIT4L TLE4 PCDH10 BIRC3 XPNPEP3 PIM1 FGF9 AFAP1L2 RAVER2 KRTAP19-1 GAS1 SEMA5A TTC7B PDE4A CDH16 NOS2 KRT17 ADRA2A FAM178B PSG11 EMILIN2 ODAPH CCN5 PLXDC2 C12orf75 CFAP70 CCDC146 ADAMTS1 SLC28A1 TENT5A ELAVL2 RASSF4 HAS3 PARM1 MAFB CRIM1 APOA1 EPAS1 NEURL1 CALB2 PAQR5 ATP10D AVPI1 NCF2 CA11 VCX2 SLC9A6 TMEM31 COL17A1 HPS5 GRPR ABAT NPPC SIK3 ACOT11 MAOA CD47 TNNT2 APCDD1 SOX6 PPP2R2B MYBL1 GLRX ACKR3 AMZ1 ABHD3 SH3TC2 PARP4 PTGES SORBS1 DDX10 DCX RHOF KISS1 GUCA1B PRICKLE1 H2BC21 EID3 NFAT5 ADAMTS9 MYPN WDR64 GPR37 CEMIP A2M NLRP3 SLC31A2 STK10 SEMA6D FSTL1 COLEC12 ADORA2A DAB2 GPM6A DPYD PGCKA1 IRS1 LSS PMEL CALD1 ARL3 GAL3ST1 RGMA VXN BAHCC1 SAMD5 LIN7A PLAC8 CCR3 PARP14 ID4 BOC COL15A1 MICB SNAI2 COXFA4L3 SORCS2 MCTP2 CYP17A1 C1orf226 EPB41L2 ASCL1 KCNK12 SAMD4A C1orf21 CST6 VEPH1 EPGN UGT1A6 C22orf23 QKI NPTX1 UGT8 CHP2 GJB3 HECW2 ATP2B4 FMR1NB GSG1 BEAN1 KRTAP8-1 DOCK8 MERTK LAMB3 TRIM29 PPARA PLEKHM3 MED13L AP1S2 LMO2 DGKA ACVR1C HLA-DPA1 CDH26 TMTC1 CD200 ANTXR2 NTF4 KCND2 IGFBP3 ST6GALNAC5 PI4K2A ARAP3 ANXA1 HOGA1 KRTDAP KRT16 MPIG6B CLIC5 WWTR1 RNF157 ATP11A FOS CDKN1C TSPYL5 CEBPD SRCAP IFIT1 MYL11 HEATR4 CNTN2 RUNDC3B MAG TMOD1 ROR1 MMP16 MTUS2 SLAMF8 TM4SF4 IFI44L MDGA1 ENTREP1 CSH1 NGF TRIML2 NRP2
